Gene lists read by software from the paper's tables and supplementary files (Rummagene). Names were converted to human gene symbols, whatever the organism studied; row order is not kept.

Genes (35): ACLY, ACO1, AKR1B10, AKR1C2, DLAT, ENO1, G6PC3, GPI, IDH2, LDHA, OGDH, PC, PDHA1, PDK3, PDK4, PDP1, PDSS1, PFKFB4, PFKL, PGAM1, PGAM4, PGK1, PGM1, PGM5, PKM, SDHA, SDHC, SLC2A1, SLC2A10, SLC2A12, SLC37A4, SLC6A14, TKT, TPI1, UGDH
Column: nihms963861.nxml--Gene_Symbol
Caption: genes involved in glucose metabolism. Over 20 genes were shown to be down-regulated, see **Table 1**  Metformin attenuated the expression of a number of important genes involved in glucose metabolism. Over 20 genes were shown to be down-regulatedSLC2A1SLC2A10SLC6A14SLC37A4SLC2A12ENO1GPIPFKLPGK1PGM1TPI1G6PC3PFKFB4TKTPKM2LDHAPGM5PGM5P2AKR1B10AKR1C2PDK3PDK4PDP1PDSS1PGAM1PGAM4UGDHPCACLYACO1DLATIDH2OGDHPDHA1SDHASDHC

Paper: PMC5959056
